Source: Rummagene, which extracts columns of genes from supplementary tables. Genes are given as human symbols even where the study used another organism, and not in the table's order.

Genes (7): GNA11 GNAQ KRAS MAP2K1 PIK3CA PIK3R1 TEK
Column: main.nxml-Table_1-Gene

Genes (12): AKT1 BRAF GNA11 GNA14 GNAQ KRAS MAP2K1 MAP3K3 NRAS PIK3CA PIK3R1 TEK
Column: mmc1.docx-0-Gene

Genes (9): ADAMTS3 AGGF1 AKT1 AKT2 AKT3 ANGPT2 BAD BRAF CCBE1
Column: mmc1.docx-1-ACVRL1

Genes (9): CCND2 CDH11 CDKN1C CELSR1 DDX24 ELMO2 ENG EPHB4 FAT4
Column: mmc1.docx-1-CCM2

Genes (9): FOXC2 GATA2 GDF2 GJA1 GJA4 GJC2 GLMN GNA11 GNA14
Column: mmc1.docx-1-FLT4

Genes (9): GNB2 HGF HRAS IDH1 IDH2 IKBKG IRS2 KDR KIF11
Column: mmc1.docx-1-GNAQ

Genes (8): KRIT1 MAP2K1 MAP3K3 MET MTOR NF1 NRAS PDCD10
Column: mmc1.docx-1-KRAS

Genes (9): PIEZO1 PIK3CA PIK3R1 PIK3R2 PLCG1 PTEN PTPN14 PTPRB RASA1
Column: mmc1.docx-1-PDGFRB

Genes (9): FOXO1 RIT1 SOS1 SOX18 STAMBP TEK TNFRSF11A TREM2 VEGFC
Column: mmc1.docx-1-SMAD4

Paper: PMC11613910
